Paper: PMC10219433
Gene lists read by software from the paper's tables and supplementary files (Rummagene). Names were converted to human gene symbols, whatever the organism studied; row order is not kept.

Column: ijms-24-09040.nxml--Gene_Name
Caption: proteins arranged by subgroup. The unique upregulated proteins in each subgroup are shown in **Table 5**  Unique upregulated proteins in congenital, posterior polar, and traumatic cataract samples. Asterisks (*, **, ***) correspond to protein categories in Figure 3Congenital *ARHGDIBPFN1IGLV2-14ADIPOQPosterior Polar **NDRG4Traumatic ***CBR1LGSNBASP1
Genes (20): APP, HPX, SPARCL1, ALDH3A1, RBP4, PLG, DSC1, ANXA2, DSG1, DCD, F2, LRG1, ITIH4, HBB, HBA1, TNS1, ORM2, C9, ORM1, AMBP

Column: ijms-24-09040.nxml--a
Genes (73): KLKB1, LGSN, CRYGD, H2BC15, HP, CRYBB3, LCP1, H4C1, CRYBB1, ELANE, CPAMD8, TF, SPON1, COL9A2, LTBP2, CRYBA1, HSPB1, SERPINB6, PGK1, CRYGB, CRP, CRYGS, ALDOA, KPLCE, ENPP2, SPOCK2, SORD, CRYAA, TGM3, SOD1, FGA, CBR1, PKP1, CRTAC1, DSG1, C4BPA, COL1A2, ABI3BP, PARK7, LDHB, ALDH1A1, CDSN, FABP5, JUP, MMP9, DEFA3, C1R, CRYGA, MPO, SPARC, SERPINB12, FN1, LTF, PRDX6, CRYBA4, GSS, PEBP1, CRYAB, TPI1, GDI2, BPGM, PON1, APOA2, BHMT, PRDX1, CRYBB2, DSP, ITIH2, SERPINB3, KPRP, CRYGC, PGAM1, LCN2

Column: ijms-24-09040.nxml--Gene_Names
Genes (7): NDRG4, PFN1, CBR1, LGSN, BASP1, ARHGDIB, ADIPOQ
